Paper: PMC7606271
Gene lists read by software from the paper's tables and supplementary files (Rummagene). Names were converted to human gene symbols, whatever the organism studied; row order is not kept.

Column: fmed-07-584342.nxml--Unnamed_0
Caption: ALT, AST, TBIL, ALP, and GGT indicating that hypoxia might contribute to liver injury (**Table 2**)  Correlation between hypoxia/inflammation and liver biochemical abnormalities in COVID-19Blood oxygen saturation (%)IL-2IL-4IL-6IL-8IL-10TNF-alpha
Genes (5): IL10, IL2, IL4, IL6, TNF
